Paper: PMC12558949
Gene lists read by software from the paper's tables and supplementary files (Rummagene). Names were converted to human gene symbols, whatever the organism studied; row order is not kept.

Column: fpsyg-16-1565614.nxml-TABLE_5-Cluster_ID
Genes (5): C2 C4A C3 C6 C5
